Paper: PMC9945078
Source: Rummagene, which extracts columns of genes from supplementary tables. Genes are given as human symbols even where the study used another organism, and not in the table's order.

Column: br-18-03-01604.nxml--Gene_name
Caption: each quantification. All primers and probes used in the present study are listed in **Table I**  RT-qPCR primers and probe numbers for gene expression quantificationGAPDHUBE2NAKIRIN1IMPDH1SLC15A4DYNC1LI1HRASLS2APOA1STK17B
Genes (9): AKIRIN1, APOA1, DYNC1LI1, GAPDH, IMPDH1, PLAAT2, SLC15A4, STK17B, UBE2N
